Paper: PMC4141109
Source: Rummagene, which extracts columns of genes from supplementary tables. Genes are given as human symbols even where the study used another organism, and not in the table's order.

Column: 12864_2014_6364_MOESM3_ESM.xlsx-Ensembl_gene_list-Human_Ensembl_ID
Caption: to 10 μg.L-1 BaP at hours 6, 12, 18 and 24, a mean of **3**  Additional file 3: Table S2: List of the genes significantly differentially transcribed after BaP exposure. For each gene, Xenopus Ensembl ID and their human orthologs Ensembl ID are indicated together with their transcription level (fold) compared to the control at each time point, and with adjusted p value. (XLSX 59 KB)
Genes (208): AACS, ABCB5, ABHD15, ACSS2, ACTC1, ACTN2, ACY1, ADAM23, ADAMTS1, AGTR2, ALDH1L1, ARL14, ASAH2, ASNS, ATP13A5, ATP2A1, AZIN2, BAMBI, BCL6, BDNF, BTBD6, BTG2, CACNA1G, CACNA1S, CAPSL, CAT, CBX7, CCNL2, CDC42EP4, CDH3, CES2, CIRSR, COL9A2, COQ10A, CTSE, CUBN, CYB5R2, CYP26B1, CYP2A13, CYP2C9, CYP51A1, DDIT4, DHCR24, DHCR7, DHRS9, DNAH9, DNAJC12, DOT1L, DUSP1, DUSP10, EBPL, EGR1, ELOVL5, ENTPD5, ERG28, F2RL1, FADS1, FASN, FBXO32, FCN1, FCN3, FDFT1, FHDC1, FOS, FOSL2, G6PC1, GALNT14, GALR3, GAS1, GBP3, GJB6, GLUL, GPR75, GPRC5C, H6PD, HK2, HLA-DQB1, HMGCR, HMOX1, HSD17B3, HSPA1A, HSPA5, HYAL2, HYOU1, INHBA, INMT, INSIG1, IRS2, ITPKB, ITPKC, JUN, JUNB, JUND, KCNMA1, KIF1A, KIF5C, KLB, KLF15, KLF2, KLHL24, LAMB3, LDB2, LDLR, LIPE, LONRF3, LSS, METRNL, MFAP4, MFSD2A, MICOS10, MREG, MSMO1, MYBPC1, MYH2, MYH6, MYH7, MYL4, NEB, NECTIN1, NET1, NEU4, NFIL3, NME4, NMRK2, NOX1, NPTX1, NR4A1, NR4A2, ODC1, OLFM4, P2RY10, PALMD, PCK1, PDP2, PENK, PFKFB3, PHLDA1, PPARGC1A, PPP1R3C, PRXL2B, PSMB8, RAB3B, RASD1, RASL11B, RBM24, RD3L, REL, RGS1, RGS2, RHOB, RHOBTB1, RHOU, RNASEH1, RNF11, RRAD, RYBP, SCD, SDR42E1, SERPINE1, SERPINE2, SESN2, SGK1, SIAH2, SIK1, SLC19A2, SLC25A22, SLC25A25, SLC2A1, SLC38A2, SLC43A1, SLC6A12, SLC6A9, SLC7A11, SLC7A3, SOX9, SP8, SPOCK3, SPRYD3, SQLE, SREBF2, STXBP6, SVOPL, SYBU, TAMALIN, TCAP, TDRD9, TENT5B, TGIF1, THBS1, TNFSF15, TNS4, TP53INP2, TPK1, TPPP3, TRPC5, TRPM6, TRPV3, TST, TTN, UGT2A3, UMOD, USP2, VSTM2L, WNT11, XYLB, YBX3, YPEL2, ZNF703
